Source: Rummagene, which extracts columns of genes from supplementary tables. Genes are given as human symbols even where the study used another organism, and not in the table's order.

Genes (37): ADH1B, ATR, BEX1, CASP1, CKAP2, CLSPN, CNGB1, CXCL8, CYTL1, DNAH5, DOCK10, E2F3, FEM1C, GDF9, GFRA1, GMNC, IFI44L, JAM2, KIF25, KIF2C, KIRREL3, KRT14, KSR1, LGR5, MMRN1, NEUROG2, OBP2B, OR6A2, PLEKHH2, RRP12, SCAND3, SCN3A, SERPINB2, SGK1, STK32B, UBA7, ZNF502
Column: WJG-27-1616.nxml--Unnamed_4
Caption: Gene expression alterations in pancreatic hTERT-HPNE cells treated with α, β or γ CXCL**1**  List of differentially expressed genes upon treatment of pancreatic hTERT-HPNE cells with 3 different isoforms of CXCL12KIRREL3KRT14DOCK10KSR1PLEKHH2RRP12OR6A2GFRA1GMNCSERPINB2UBA7OBP2BMMRN1GAS6-AS1IFI44LCNGB1NEUROG2CXCL8ADH1BJAM2ZNF502STK32BSCN3ABEX1ZBED9CYTL1SGK1CKAP2CASP1GDF9ATRCLSPNE2F3KIF25KIF2CDNAH5FEM1CLGR5

Paper: PMC8058651
